Paper: PMC11834470
Source: Rummagene, which extracts columns of genes from supplementary tables. Genes are given as human symbols even where the study used another organism, and not in the table's order.

Column: 12885_2025_13604_MOESM2_ESM.xlsx-Supplementary_table_9-Supplementary_table_9_Summary-based_Mendelian_randomization_SMR_analysis_from_blood_gene_expression_to_HBV-HCC_OS; 12885_2025_13604_MOESM2_ESM.xlsx-Supplementary_table_9-Unnamed_2
Genes (296): AANAT, AARS2, AARSD1, AASDH, AASDHPPT, AASS, ABAT, ACAD8, ACAT1, ACCS, ADHFE1, ADI1, ADORA1, ADORA2A, AFMID, AGTPBP1, ALDH18A1, ALDH1A1, ALDH4A1, ALDH5A1, ALDH6A1, ALDH8A1, AMDHD1, APBA1, APIP, ARG1, ARL6IP1, ARL6IP5, ASL, ASNS, ASNSD1, ASRGL1, ATF3, ATF4, ATG12, ATG16L1, ATG7, ATP2B4, ATXN3, AUH, AZIN1, BCAT1, BCAT2, BCKDHB, BCKDK, BECN1, BLMH, BPHL, CACNB4, CAD, CARNS1, CARS2, CBS, CDKN1A, CDO1, CLN3, CLN8, CRYM, CSAD, CTH, CTNS, CTPS1, DAP, DARS2, DCT, DDAH1, DDO, DEPDC5, DHFR, DLD, DPYD, DTNBP1, EARS2, EIF2A, EIF2AK2, EIF2AK3, EIF2AK4, ENOPH1, ENOSF1, EP300, ETFA, ETFB, FAH, FARS2, FARSA, FAS, FLCN, FTCD, GAD1, GART, GATC, GCAT, GCDH, GCLC, GCLM, GFAP, GFPT1, GFPT2, GGT1, GGT5, GIPC1, GLDC, GLS, GLS2, GLUD1, GLUL, GNAT2, GNMT, GOT2, GPR155, GSS, GSTZ1, HAAO, HACL2, HAL, HARS2, HGD, HHAT, HIBADH, HIBCH, HMGCL, HNMT, HPD, HYKK, IARS2, ICMT, IDO1, IDO2, ITFG2, IVD, KAT2B, KCNJ10, KCTD7, KMO, KPTN, KYNU, LARP1, LARS2, LCMT1, LEP, LGSN, LLGL2, LRRC47, LRRC8A, LRRC8C, LRRC8D, MAP1LC3A, MAP3K5, MAPK1, MAPK3, MAPK8, MARS2, MCCC1, MCCC2, METAP1D, METAP2, MFSD12, MIOS, MRI1, MSRA, MTAP, MTHFD1, MTHFD2L, MTHFR, MTHFS, MTOR, MTR, MTRR, NAA15, NAA16, NAA20, NAA25, NAA35, NAA60, NARS2, NF1, NIT2, NMT1, NMT2, NOS3, NOXRED1, NPRL3, NTMT1, OAT, P2RX7, PARK7, PARS2, PCBD1, PCBD2, PCCA, PCCB, PEPD, PER2, PFAS, PHGDH, PLOD2, PLOD3, PM20D1, PPAT, PPM1A, PPM1B, PRKD1, PRKG1, PSAT1, PSEN1, PSPH, PYCR2, QDPR, QRSL1, RAB3GAP1, RARS2, RGS2, RNF167, RRAGA, RRAGC, RRAGD, SARDH, SARS2, SCLY, SDS, SDSL, SEH1L, SEPHS2, SERINC5, SESN1, SESN2, SESN3, SFXN1, SFXN2, SFXN3, SFXN4, SFXN5, SH3BP4, SH3GLB1, SHMT1, SHMT2, SIRT4, SLC11A1, SLC12A2, SLC15A4, SLC17A5, SLC1A3, SLC1A4, SLC1A5, SLC1A7, SLC22A4, SLC25A12, SLC25A13, SLC25A22, SLC25A26, SLC25A29, SLC25A38, SLC25A44, SLC36A1, SLC36A4, SLC38A1, SLC38A10, SLC38A11, SLC38A6, SLC38A7, SLC39A8, SLC3A1, SLC43A1, SLC43A2, SLC45A2, SLC47A1, SLC6A12, SLC6A20, SLC6A6, SLC6A9, SLC7A1, SLC7A10, SLC7A11, SLC7A4, SLC7A5, SLC7A6, SLC7A7, SLC7A8, SLC7A9, SNCA, SRR, SZT2, TARS2, TFEB, THAP4, THNSL2, TNF, TPH1, TPP2, TRPV1, UCP2, UPB1, VARS2, WARS2, WDR59, YARS2

Column: 12885_2025_13604_MOESM2_ESM.xlsx-Supplementary_table_10-Unnamed_2
Genes (296): AARSD1, AASDH, AASS, ABAT, ABCC8, ACAD8, ACADSB, ACAT1, ACCS, ACCSL, ACMSD, ADHFE1, ADI1, ADORA1, ADORA2A, AFMID, AGBL1, AGBL4, AGBL5, AGMAT, AGXT, AGXT2, ALDH18A1, ALDH1A1, ALDH4A1, ALDH5A1, AMDHD1, APBA1, APIP, ARG2, ARL6IP1, ASL, ASPG, ASPNAT, ASRGL1, ASS1, ATCAY, ATF3, ATG12, ATG16L1, ATG7, ATP1A2, ATP2B4, AVP, AVPR1A, AZIN1, BCAT1, BCAT2, BCKDHB, BHMT, BHMT2, BLMH, BPHL, CACNB4, CARS2, CBS, CDKN1A, CDO1, CLN8, CREBBP, CSAD, CTNS, DAP, DAPL1, DDAH1, DDAH2, DDC, DDO, DEPDC5, DHFR, DIO1, DLD, DPEP1, DPYD, DTNBP1, EIF2AK2, EIF2AK4, ENOSF1, ETFA, ETFB, FAH, FARS2, FARSA, FAS, FLCN, FOLH1, FTCD, GAD1, GAD2, GCDH, GFAP, GFPT1, GFPT2, GGT1, GGT5, GIPC1, GLDC, GLS2, GLUL, GMPS, GNAT2, GNMT, GOT2, GPR155, GRM1, GRM7, HAAO, HACL2, HAL, HDC, HHAT, HIBADH, HMGCL, HMGCLL1, HNMT, HPD, ICMT, IDO1, IDO2, IL4I1, INS, ITFG2, ITGB1, IVD, IYD, KCNJ10, KPTN, KYNU, LARP1, LARS2, LCMT1, LEP, LLGL2, LRP5, LRRC47, LRRC8A, LRRC8C, LRRC8D, LRRC8E, MAP1LC3A, MAP3K5, MAPK1, MAPK8, MAT1A, MCCC2, METAP2, MRI1, MSRA, MTHFD1, MTHFR, MTHFS, MTOR, MTR, MTRR, NAA15, NAA16, NIT2, NMT1, NMT2, NOS1, NOS2, NOS3, NOX4, NR1H4, NTRK2, OAT, OCA2, P2RX7, PAH, PARK7, PARS2, PCBD1, PCBD2, PCCA, PDPN, PEPD, PER2, PHGDH, PLOD2, PLOD3, PM20D1, PPAT, PPM1A, PPM1B, PRKG1, PRODH, PSAT1, PSEN1, PTS, PYCR2, QDPR, RARS2, RGS2, RGS4, RRAGA, RRAGC, RRAGD, SARDH, SARS2, SDS, SDSL, SEH1L, SEPHS1, SERINC3, SERINC5, SESN1, SESN2, SFXN1, SFXN2, SFXN4, SFXN5, SH3BP4, SHMT1, SIRT4, SLC11A1, SLC12A2, SLC15A4, SLC16A10, SLC17A5, SLC17A6, SLC17A8, SLC1A1, SLC1A2, SLC1A3, SLC1A4, SLC1A5, SLC1A6, SLC1A7, SLC22A2, SLC22A4, SLC25A13, SLC25A15, SLC25A18, SLC25A2, SLC25A21, SLC25A26, SLC25A29, SLC25A44, SLC32A1, SLC36A1, SLC36A2, SLC36A3, SLC38A1, SLC38A10, SLC38A11, SLC38A3, SLC38A4, SLC38A7, SLC38A8, SLC38A9, SLC39A8, SLC43A1, SLC43A2, SLC45A2, SLC47A1, SLC6A1, SLC6A11, SLC6A12, SLC6A13, SLC6A17, SLC6A18, SLC6A19, SLC6A20, SLC6A5, SLC6A6, SLC6A7, SLC6A9, SLC7A1, SLC7A10, SLC7A14, SLC7A2, SLC7A4, SLC7A5, SLC7A6, SLC7A7, SLC7A8, SLC7A9, SNCA, SRR, TARS2, TFEB, TH, THAP4, THNSL2, TNF, TPH2, TPP2, TRH, TRPC4, TRPV1, TYR, UCP2, UROC1, VARS2, WARS2, WDR59

Column: 12885_2025_13604_MOESM2_ESM.xlsx-Supplementary_table_13-Supplementary_table_13_Summary-based_Mendelian_randomization_SMR_analysis_from_liver_gene_expression_to_HBV-HCC_OS; 12885_2025_13604_MOESM2_ESM.xlsx-Supplementary_table_13-Unnamed_2
Genes (33): ACAT1, ACCS, ADHFE1, ALDH5A1, AMDHD1, ARL6IP5, BPHL, CARS2, CTNS, DDAH1, EARS2, ENOSF1, FLCN, GATC, GSTZ1, HIBCH, LARS2, LRRC8A, MAP1LC3A, NF1, NPRL3, QRSL1, SFXN4, SHMT1, SLC17A5, SLC36A1, SLC38A10, SLC47A1, SLC6A13, SLC7A9, THNSL2, VARS2, WARS2
